Paper: PMC11395182
Source: Rummagene, which extracts columns of genes from supplementary tables. Genes are given as human symbols even where the study used another organism, and not in the table's order.

Column: 13578_2024_1302_MOESM3_ESM.docx-0-Genes
Genes (14): APLP2, DNMT1, MORC4, MT-ATP6, MT-ATP8, MT-CO2, MT-CO3, MT-CYB, MT-ND1, MT-ND2, MT-ND3, MT-ND4L, MT-ND5, MT-ND6
